Paper: PMC5656578
Gene lists read by software from the paper's tables and supplementary files (Rummagene). Names were converted to human gene symbols, whatever the organism studied; row order is not kept.

Column: 41598_2017_14150_MOESM2_ESM.xlsx-Sheet1-Symbol
Caption: mutations according to the variant effect in silico tools (Fig. 2d and Supplementary Table **S7**)  Table S7
Genes (545): TOP3B, SLC2A10, MALRD1, ZNF202, SLC30A9, ACTR10, PIM1, PIK3R1, DNAH12, SOBP, TXLNB, ARSD, ZFHX3, GRIN2B, DPP6, DNAH14, LUZP2, TGFBR2, FAM86B1, INTU, SPATA31D1, DNAH2, EPHA8, BAGE, GPR26, MYO7B, MYL12B, DMD, SPTB, LYST, DRP2, IMPG1, NOTCH3, RALGAPB, CNTN3, WNT8A, PLA2G3, PCDHGB4, PLCE1, TBCD, ITIH2, LAPTM5, KIF17, TULP3, ARHGEF4, POLK, ATP6AP1, IGSF9, ADGRG4, GPR37, IL17C, RUFY2, EPHB2, CARD11, POU2F2, LHFPL1, SRA1, PC, KIAA1671, TNFRSF10A, CLEC11A, AASS, TNFAIP3, HTT, PDXDC1, ADGRA3, CEP350, ZNF747, ITPR1, SVIL, SFN, FLG, SARAF, RASA1, HMGB2, CYP8B1, PHIP, KCNMA1, FGD5, SIN3A, KIF24, RFTN1, HECW1, PCLO, CD22, ATP13A4, SMC1A, RBP3, FMNL2, JADE1, PANK4, GNA13, VMA21, NTSR2, MYO6, OR8B2, EGFR, CNTNAP2, C6orf62, NCKAP1L, PTCRA, ASXL3, P2RY10, TBX15, FDCSP, USP21, EXOC3L2, FCGBP, SI, UBA1, DDHD1, ADAMTS13, BLNK, PRR21, ARHGEF3, WNK1, OR8H3, ANO4, KPRP, COL19A1, STAU2, ZNF735, CDH20, NDUFAF7, USP24, MBD1, LMTK3, NSD2, CHAT, STK11IP, FAT1, CEP126, MAP3K19, CLEC4F, DOCK4, RYR2, STRAP, CROCC, TP53TG5, RXFP2, NAALAD2, OR2AT4, PRB1, GOLGA4, TMPRSS9, ACTB, TNXB, EPHA7, TPD52L1, ATP7A, YY1AP1, HMCN2, NMNAT3, IL13RA2, COL12A1, TP53, MDGA2, NCKAP1, EPPK1, TPRN, HS6ST1, EPHA5, EEF1A1, ERVMER34-1, BAGE4, CCNB3, LRRC41, SLITRK4, SEMA3C, KRT12, BMP2K, COL14A1, PLEKHH2, CMC4, REEP3, BRD1, CAND1, CLCN5, MBTPS1, SEMA3D, POTEF, DDR2, GARIN5B, APOB, MAGEC3, ICA1, FOXN3, ZBBX, BTK, CDV3, ZNF146, IFNA2, BCL2L2, GPR137, MIOS, MYO18B, TXLNG, CREBBP, RNF213, PSG6, QRICH2, ARAP3, IGSF5, ABCA4, NSDHL, DTNA, ZNF575, ZNF408, MARCHF10, DCAF12L1, FAM167A, CA5A, CCNP, KLHL6, MUC2, PCDHA9, PIK3C2G, MUC5B, CCDC138, KIF21B, UBC, VPS33B, DMBT1, ECI2, SACK1B, PLCD4, SMARCA1, MAGI2, POTEB2, RTL9, A2ML1, HVCN1, LRIG3, SPG7, P2RX4, OR1A2, EBF1, ABCA2, DCPH1, POMT1, IGSF6, GABRA4, FUBP1, OR6K2, SLC28A3, CCDC13, EP300, NOD2, CDH23, HEATR6, FGF16, ZNF536, ZNF521, BCL2, MAML1, HRNR, PSME3IP1, STXBP5L, LRRN3, GUCY1B1, FSIP2, DISC1, IFT54, MTUS1, APEH, IRF8, CSMD3, RASSF6, VARS1, SALL3, ANK2, FANK1, DCAF4L2, RNF113A, SIRT1, RAD23B, PRLHR, TRIM54, PLA2G6, BAIAP2, DNMBP, PPP1R3A, HAGHL, CYP2F1, KRTAP10-4, OBI1, LMX1B, PARP3, IGLL5, RASIP1, MAP1B, CYLC1, THSD4, GBP4, SRGAP2, PKD1L3, CD79A, PARD3, P3H1, SH3PXD2A, GNAI2, MYO16, CORO2A, MIB1, TLR8, MAP3K12, PMS2, VRK1, MAGEB10, VIP, NUP98, TBC1D8B, MYOM2, ADAMTS3, ZMYM4, BMP4, AFAP1L2, PCDH10, STK32A, ENSA, OCA2, HIVEP3, PPP2R2D, NSMF, MKI67, PCDHA2, DAPL1, ATF4, ITGAD, NOL9, PRG4, MASP2, RHOXF1, ANKRD17, ZNF804B, KALRN, H4C8, AKR1C2, CYP3A7, HYAL1, PPEF2, DSC1, ZNF804A, CLEC18C, NPAS3, USP29, EZH2, ASAP1, CTSS, STAT6, ULK2, SGK1, ARHGAP10, NDRG4, BCR, KCNG2, PPFIA2, FAT2, TULP4, ANTXR1, ASCL2, ZFYVE16, SPMIP2, MORC1, OR2H1, SCAND3, EPHA6, ESRP2, NEXN, TBC1D4, AHRR, NBPF10, PTPRG, CILP2, POGZ, ETS1, H1-2, N4BP2, PLEC, MMP3, GNB3, GSG1L, ASNS, SPRY2, TBX3, SLC5A10, FAM13B, USH2A, ZNF831, KCTD11, ZER1, RFC4, DCAF12L2, GJB4, PGR, JTB, HHATL, ZFAND4, CLCN2, PKD1L1, HDAC7, SLC44A5, GNL3L, PTPN13, WASHC4, LAMB1, DOCK2, IGSF3, TENM3, POU2AF1, SUSD2, TICRR, PTPRT, GDF2, MYO1D, CHD6, F9, MROH2B, SPEF2, GEMIN5, MYO15A, MEIOC, DOCK3, OR52N2, OR2L8, TNFRSF14, DSG2, PALM3, ALKBH1, CDC27, MSL2, PHOSPHO2-KLHL23, HGFAC, TRHDE, FANCB, SYNGR4, USP44, PPIAL4G, CIDEB, BRDT, ZBTB49, LGR6, CUX1, DPY19L2, HYDIN, CFAP47, IGF2R, RBMXL1, FMN1, EPN2, MEF2B, FBXW10, CD79B, TAF1, EPG5, HNRNPU, NLRP11, CYP4A22, TRPM2, MUC16, PRRG2, GRIK1, ZMYND8, NUMA1, ZNF573, KRTCAP3, CNTNAP1, DMRT3, NYNRIN, DAPK2, ERAL1, ZNF438, TMEM119, GRIA2, ZUP1, MUC12, MGAT4C, USP26, SRCAP, KRTAP10-2, ZNF100, CNKSR2, ARID1A, LILRA4, MAP4K4, NGEF, TTC21B, UBE2A, NBPF1, FREM1, RASGRF2, CACNA2D1, CAPZB, SERPINA2, IRF2BP2, KCNK15, UBL4A, CDHR2, UFL1, KLHDC7A, CPNE2, PRAMEF8, SYBU, PCF11, KMT2D, PIWIL4, ARRDC3, NLRP14, PHRF1, KRTAP4-7, NIM1K, JARID2, POU2AF3, ASB17, SMOC1, ZNF608, KRTAP10-9, MMP27, PTPRS, CDH2, HS2ST1, H1-3, RHPN2, LSM11, DCAF1, CYP4F22, DHX15, FLRT3, RYR3, DNASE2, FGB, MSH6, PCDHB15, OR5D16, ATP1A1, RABGAP1L, KNL1, TAF1A, CLEC3B, PRICKLE2, COL27A1, BPI, ASCL1, PRRC2B, LRRC37A2
